Paper: PMC12595180
Source: Rummagene, which extracts columns of genes from supplementary tables. Genes are given as human symbols even where the study used another organism, and not in the table's order.

Column: 11302_2025_Article_10096.nxml-Table_1-Unnamed_0
Genes (17): ST8SIA1, ACSM5, HIC1, CACNB4, BCAS1, ADAMTS12, PCDHB7, FAM43B, KCNK10, IGFN1, TMEM52, CD5, PRB2, PSG9, SLC16A2, SERPINH1, TEX15
